Paper: PMC9170563
Source: Rummagene, which extracts columns of genes from supplementary tables. Genes are given as human symbols even where the study used another organism, and not in the table's order.

Column: 12885_2022_9665_MOESM1_ESM.doc-0-m6A-related_mRNAs
Caption: The research process is presented in Fig. **1**  Additional file 1: Supplementary Table S1. m6A-related mRNA set (n = 1281)
Genes (126): ACSM2A, AGXT, APOL6, ANO8, ATF4, ACSM1, B3GNT3, ANGPTL4, GET3, ACMSD, AMZ2, AFMID, BICC1, ACTR1A, ACBD4, ANKRD29, ACSM2B, AP2S1, APOC2, ALDH16A1, ARV1, ANG, APBA3, BCAN, ADRM1, ACY3, ARFGAP1, AKAP8L, AK1, ACSL1, ASS1, ARPC3, AP1M1, APOL1, ARL6IP4, ARHGEF18, AGPAT1, ACOT7, ARG1, BLOC1S2, ASPHD1, AMPD3, ATP1A1, ARRDC1, ALKBH7, ALDOB, AMBP, ADM, ATP13A1, APOBEC3D, ANAPC4, BCAM, ARPC5L, ACD, BCAR1, ANAPC11, ARFRP1, AIP, APOBEC3C, ATP6V0D1, AMT, APOH, AKR1C3, ADAM11, BANF1, ABHD8, ABHD14A, APOL3, BMP4, APOM, ARPC4, BAX, B9D2, ACADS, AKR1C4, BAK1, AACS, AGMAT, B4GALT2, AIF1, ACACB, APOC3, APOBEC3F, ABHD14B, AQP7, ANKRD13D, ADAMTS13, ARL16, ATP6V0B, ACTG1, BIN1, APRT, BCL2, BDH1, APOL2, ABCA2, AMH, AQP1, ALKBH2, ARHGDIA, ARL4D, BMP1, AGPAT2, ACOT8, APOC1, BAIAP2, APOBEC3G, AIMP2, ADAP1, ANGPTL3, BMAL1, ACOX3, AFM, BCL7C, BCKDK, AATF, BCAS2, ARL2, ARSA, ANXA8, ANO7, APOE, BCAS4, AGT, AKR1A1, ARHGEF16

Column: 12885_2022_9665_MOESM1_ESM.doc-0-m6A-related_mRNAs_1
Caption: The research process is presented in Fig. **1**  Additional file 1: Supplementary Table S1. m6A-related mRNA set (n = 1281)
Genes (125): CFAP184, CAPS, CCDC85B, CLMB, BTN3A2, CHMP7, C19orf53, CHMP1A, BTN3A1, CLU, CAMK1D, C1R, NICOL1, CHEK2, CDC42EP1, CD2BP2, C12orf43, CPT1C, CHST4, CCM2, C2, CBY1, C6orf62, COMMD3, NOPCHAP1, CDK5RAP1, CHLSN, CRB3, C12orf76, CD81, CIRBP, CCDC124, COX6B1, CADM4, CEBPA, CDC34, CCDC137, CRYL1, COX6A1, CKB, CKLF, C5, CDC37, CREB3L3, BTN2A2, C1orf50, CRELD2, CDH6, CASP8, CLEC14A, C14orf93, C11orf68, CDK9, COPE, CARD11, BRMS1, BTBD2, CCT3, COMTD1, CCDC149, CD177, CDKN1A, CFB, CMTM3, CARD9, CFDP1, CAPN1, INTS15, C6, CLN3, CALR, CPLX1, CPNE2, C2CD4C, CCT6B, BUD13, C8G, CLPTM1L, CANX, CD320, CHMP6, CDK2AP2, C4B, CHMP4B, CLPP, BTN3A3, CFL1, CPNE1, CHCHD1, C18orf21, CISD3, CCNB1IP1, CCDC102A, BST2, CNPY3, CCDC92, CMTM8, CD58, CRYM, CCDC12, FAM174C, CREB5, COASY, CFD, CHST7, PIERCE1, C19orf25, CCDC57, CAPNS1, CHCHD2, BBLN, CHMP4A, CD40, CEBPB, C12orf57, C4BPA, CHST12, CLPTM1, CPPED1, CCL2, CLIC1, COX4I1, CASP10, CCL15, COMMD6

Column: 12885_2022_9665_MOESM1_ESM.doc-0-m6A-related_mRNAs_2
Caption: The research process is presented in Fig. **1**  Additional file 1: Supplementary Table S1. m6A-related mRNA set (n = 1281)
Genes (126): DPM3, DDX19B, DTNBP1, EIF3F, DHPS, DAPK3, CYB5A, CWF19L1, CYP2B6, FAM20C, EIF3G, DPP7, DYRK4, DNASE2, CYC1, DCTPP1, FAM89B, FAM177B, CYP2C8, FANCC, DDX49, EDF1, ENHO, DNAJB12, CTSA, EEF1E1, FAM32A, ECSIT, CTSW, ECH1, DDX51, CIMIP2B, DCTN3, TSLIG3C, DNHD1, DHRS4L2, DHRS1, ENO1, DUSP28, CTNNBL1, DYNLT1, CYGB, EIF4EBP1, DDR1, DCDC2, EIF3B, DUS1L, DTYMK, ELOF1, DDA1, EBNA1BP2, EGFL7, ELMO3, FARS2, CTXN1, EEF1A2, DBP, DYNLRB1, EXOSC4, CYP21A2, DUS3L, EIF3K, CUTA, EFCAB6, ENTPD8, ETNK2, CWC15, DPM2, DDX56, EIF6, FHIP2B, CUEDC2, CYBA, DUSP10, DNAJC1, DBNL, DAP, EXOSC5, SIRAL1, EEF1B2, EID2B, DTNA, CYB5R3, DOK4, ELOVL5, EXD3, F11, DMAP1, ELOVL1, EEPD1, DHDDS, DCXR, DAPK1, ERP29, DNAJC8, DYNLL1, ERI3, EI24, EXOC8, ENDOD1, EPB41L1, CYCS, EPB41L3, DHRS11, FAM174B, ELFN2, FABP3, DEXI, CXXC1, D2HGDH, ERCC1, DMPK, EDA, DOHH, FAM171A1, ETV2, DYRK1B, ELAC1, CTNND2, DAND5, EXOSC1, DNAH14, EIF1, CTU2, DOK7, ENDOG

Column: 12885_2022_9665_MOESM1_ESM.doc-0-m6A-related_mRNAs_3
Caption: The research process is presented in Fig. **1**  Additional file 1: Supplementary Table S1. m6A-related mRNA set (n = 1281)
Genes (125): HSBP1, GATC, GPSM1, GPRIN2, FMO3, GNG5, FBXL15, GLIS3, GPR162, HMG20B, GIPC1, HCN2, HLA-G, GKAP1, FPGS, HSP90B1, GEMIN7, FKBP8, GPATCH3, GNMT, HMOX1, FXYD2, FSTL3, HPN, GFOD2, FDX1, GTF3C5, HYOU1, GPX4, GPLD1, H2AZ1, GPS1, HSPB6, HP, GGA2, FGFBP3, GPRC5C, FNDC4, HAMP, H2AX, GOT1, GIPR, GALK1, GCAT, HSCB, FLOT1, HOMER3, GUCA2B, GOT2, GPX8, GADD45GIP1, GAPDH, FKBPL, H4C5, G0S2, FGG, MACROH2A2, FGF2, HLA-B, G6PC1, H2AJ, FHOD1, FCGRT, HSPB8, H2AC20, HPX, HSD3B7, GRPEL1, FGL1, HYI, GDF15, HUS1, FBL, FBLN1, GDF7, HLX, HS1BP3, GALE, HLA-DMA, HIGD1A, FSCN2, HMBS, GRN, GMDS, GLDC, GCH1, HLA-E, FBXW9, FRG1, HTRA3, FBXO10, HLA-A, GAMT, HIF1AN, H2AC8, GTF3A, HPS1, GNAI3, GPT2, HINT2, HMGCL, HLA-DRB1, GRB7, FGB, HMBOX1, GTPBP3, GPT, HLA-C, GZMA, FBXO17, GAA, HDAC10, HCCS, FBXO44, FSCN1, GPX1, HES4, G6PC3, FOXRED1, FUT6, H1-2, FXN, FTL, HSD11B1L, FBXW5

Column: 12885_2022_9665_MOESM1_ESM.doc-0-m6A-related_mRNAs_4
Caption: The research process is presented in Fig. **1**  Additional file 1: Supplementary Table S1. m6A-related mRNA set (n = 1281)
Genes (124): LSM7, LRPAP1, LYRM4, KISS1, MIA3, KANK3, LRRC46, KCTD17, KLC3, MBD3, MCM5, KRT23, MRPL4, MAD1L1, LPCAT1, MRM1, LHB, MRPL11, KIF12, MLF2, HACL2, MCAT, MAP2K2, MORN4, MRC1, MRPS12, INSL3, MRPL17, LST1, KIAA1586, IPO4, IFI30, LRSAM1, LIMCH1, MAPK12, LIG1, INHBB, JUND, JMJD4, LSM4, LGALS9, INO80C, ISG15, MRPL54, METRNL, MED18, MRPL52, LRRC45, MED8, MPV17L2, MRPL55, MAST3, KRT19, LIN7B, KCNK7, MRPL12, MRPL36, MLLT3, MRPL51, KLHDC4, IL27RA, MRPL41, KLKB1, ME3, LIME1, MPST, MGAT4B, LBP, LONP1, LANCL2, LGALS3BP, MRPS17, MAP1LC3A, LSM3, MPND, MECR, LYPD6B, IGBP1, LSM2, ID4, KPNA2, LY6G5C, LTBR, KIFC3, MRPL33, LYPLA2, MAMDC4, MMP9, MAPK11, LCMT1, DRC10, LSR, LRFN1, MDM4, MATK, MARS2, LCAT, LRRC20, MRPL48, KLHDC7B, MAP3K11, LBR, MAN2A2, KANK1, LRG1, JAM2, MMAB, MRPL34, KHK, LGALS2, ISCU, MRPL39, INO80E, LIPG, LPAR2, LDHD, MAT1A, KRT10, LMF2, MANBAL, MAP1S, ITGB1BP1, MFAP2, MOCOS

Column: 12885_2022_9665_MOESM1_ESM.doc-0-m6A-related_mRNAs_5
Caption: The research process is presented in Fig. **1**  Additional file 1: Supplementary Table S1. m6A-related mRNA set (n = 1281)
Genes (126): NOSIP, PAQR7, NDUFS6, PAEP, NUBP1, OGFR, MT1F, NINJ1, OASL, NOC4L, PDZK1IP1, OGDHL, PCSK4, NDUFA7, NR0B2, NDUFC1, NPM2, OCEL1, OSGEPL1, MTMR14, NUDT18, NUTF2, NPM3, NANS, NUCB1, NDUFA11, OAZ1, PAX8, NR2F6, NRG1, PAQR6, CIMAP1B, NDUFAB1, OLFML3, MVP, PDZD11, PCYT2, P4HB, PABPN1, PARP3, NUP42, ORM2, NSUN6, NNT, PDLIM1, MRRF, NT5C, NUP210, NXNL2, NDUFV1, MVK, MVD, NR2F2, NCLN, PDXP, NRGN, PDGFD, NDUFV2, NOP58, NMT2, MTR, MRPS7, MYL12A, NPAS1, NECAB3, OPTN, OCIAD2, MYL5, NDUFB11, PFDN6, NEDD8, NDUFS8, NAGLU, NDUFA6, NUDC, NOXA1, NCAPH2, NUDT13, PEPD, P2RX7, ORMDL3, PGPEP1, NDUFA13, OAS1, PACSIN2, PAFAH1B3, PEF1, ORM1, NDUFB6, NARF, NDUFB7, NDUFC2, NAP1L2, NFKBIB, NPEPL1, NAT9, PDF, MT1E, MRPS33, NFKB2, NPDC1, NDUFS7, PEX11G, NDUFB2, MT1M, NFKBIL1, NDUFS4, NDUFA9, MSRB2, PFDN4, PFKP, NUDT1, PEX6, NIF3L1, P2RY11, NAGS, PGM1, NPTX1, NDUFB8, NEU1, NSMCE1, COXFA4, MYL9, NUPR1, PDE5A, NR2C2AP

Column: 12885_2022_9665_MOESM1_ESM.doc-0-m6A-related_mRNAs_6
Caption: The research process is presented in Fig. **1**  Additional file 1: Supplementary Table S1. m6A-related mRNA set (n = 1281)
Genes (126): PPM1G, PSENEN, POLR2I, PPP3CC, PSMB9, PSMG4, QDPR, PSMD8, RAD9A, PSMG2, POLL, REEP6, PSMB8, PSPH, PLXNB2, PXMP2, PSMC5, PKLR, RAB3A, PPFIA3, PROC, POLA2, PYCARD, REEP4, RAMP2, PTGES2, PLLP, PKIG, PSMG3, POLR3H, PPARGC1A, RABGGTA, RAN, QTRT1, PPP1CA, RAB4B, PHYH, RAB1B, PSMA5, PRSS8, PROCA1, RALY, PSME2, RABAC1, RBBP5, PRMT7, PNPO, QPCTL, RBP5, QPRT, PRAM1, PSMD9, RELA, PIPOX, PUS1, RAB20, PSPN, POP5, PLA2G15, RASIP1, PHPT1, RARA, PRSS23, PKIB, PPP1R3C, RBPMS, PMPCA, PPIA, PI4K2B, PIN1, PRR22, PMF1, PPDPF, PIH1D1, PSAT1, PPIH, PSMB1, PSME1, SLC66A2, PPIF, PKN1, PLEKHJ1, R3HCC1, PPP4C, PSMA1, POLM, PPP5C, PSMB7, POLD2, RANBP3, POMP, PRR5, PPIE, PRDX6, PMM1, PPP2R1B, PSMB3, PPIL3, RBM42, PSMA2, PIN4, POLR2E, PRKCSH, RAB5C, PSMD14, PSMC4, PPAN, PRKAR1B, PYGL, PSORS1C1, RBM34, PSMA7, PRRG2, PRDX4, RERG, PRMT1, PIGU, PSMB10, PTMS, RAMP1, PTOV1, RANBP10, RBP4, PRODH2, RBX1, RAC3

Column: 12885_2022_9665_MOESM1_ESM.doc-0-m6A-related_mRNAs_7
Caption: The research process is presented in Fig. **1**  Additional file 1: Supplementary Table S1. m6A-related mRNA set (n = 1281)
Genes (125): RPL7A, RNF187, RHOG, SERPINC1, SCN1B, SLC17A2, RPL23A, SEC61B, RPL21, RPS3A, SCYL1, SCAND1, SLC25A16, RPL36AL, RPS21, SDC1, RPL9, RPL12, SEC61G, RPS16, SCAF1, SDS, SLC25A23, SF3B5, RNF216, RPL35, SDHB, RPL3, RPS8, SLC25A10, SDHD, RPL11, RNF130, RPS10, S1PR2, SDC4, RNF10, RPL34, RPS18, RPS6, SAMD1, RPL19, RPS20, RHOBTB2, SLC19A3, RPL36, RPL18, RPSA, RPL37, RPS29, RPL29, SEH1L, RGL3, SCO2, RPL32, RPS25, RPL13A, RNF126, SEMA4G, RHOU, SAMM50, RPS4X, SLC25A28, RPP21, SAC3D1, SHC2, SELP, RPS11, SIRT6, RPL27A, RUVBL2, SEPHS2, SIRT2, RPL27, RPF1, RPL14, SERPINB6, RPS15A, RILPL1, RPL6, RPS28, RPL17, RPL38, RPL8, RPP38, RPLP0, RHOF, RNASEH2C, SLC12A7, SLC67A1, RGS4, RPS6KB2, SERINC2, RRAS, SDF2, SGTA, SCLY, RPL13, SECTM1, RUFY1, RPS7, SDHAF1, RPL35A, SKIC2, SH2D3A, RPS15, RNF26, SCRN2, SHARPIN, RNF5, RPL23, SLC22A1, SARDH, RPL10A, RPS19BP1, SESN2, RPS24, RPS12, ROMO1, RPS13, SHB, RPL18A, RPS19, SLC22A3, SDSL

Column: 12885_2022_9665_MOESM1_ESM.doc-0-m6A-related_mRNAs_8
Caption: The research process is presented in Fig. **1**  Additional file 1: Supplementary Table S1. m6A-related mRNA set (n = 1281)
Genes (120): TIMM8B, DYNLT4, SLC2A8, TMED1, TMEM125, STXBP2, TCAP, SLC6A12, TCTN2, FARSA, CSNK2B, SSBP1, SLC39A7, TCEA2, SLC6A16, SLC2A4RG, SLCO1B1, TBC1D22A, SYNGR1, TIMM44, CTDP1, TBCC, TFB2M, MRPS25, TMEM203, TMEM184A, STX4, SLC25A42, SNAPC4, TMEM14C, SPIN2B, STMN1, SLC25A39, SLC38A10, SP140L, SSNA1, MRPS24, RFNG, SS18, IAH1, TMEM151A, STAP2, TMEM134, MRPS18B, SLC27A4, THYN1, SLC6A1, FASN, SNRPD1, TARBP1, TMEM208, TMEM160, PHKG2, SLC2A6, TAT, TARS1, SLFN12, TIGD1, TMEM120B, SP100, TMEM184B, FASTKD4, SLFN13, SLC38A12, TM7SF3, TMEM129, TMEM147, PHB2, SURF2, SORBS3, TMEM126B, SYNGR2, TMEM205, STX10, SLC29A2, SNRNP70, PHGDH, ICA1L, SNRPA, SNAP47, BOLA1, SNX17, SLC39A11, SMPD1, TAPBP, ICAM1, STOM, SPATA2L, TMEM101, TAF10, TAF13, SULT1A1, RFXANK, TCEA3, SNRNP35, SOX18, BPHL, TIMM50, TDO2, SNRPC, CSDE1, RFX5, THAP4, ZNRD2, SPATC1, ST3GAL3, FAU, SLPI, STARD3, SYCE1L, SSBP4, SNRPD2, TIMM13, SURF1, SPPL3, STT3A, TMEM141, TK2, BOLA2B, SUPV3L1

Column: 12885_2022_9665_MOESM3_ESM.docx-0-Candidata_target_genes_of_CEBPB
Caption: applicable for subsequent analysis when p < 0.05. Fourteen m6A-related mRNA genes from the 1**2**  Additional file 3: Supplementary Table S2. Candidata target genes of CCAAT/enhancer binding protein beta (n = 1742)
Genes (190): GARIN1A, PAQR7, ACOXL, MAGOHB, MYD88, UBR4, EIF3G, THOC1, ST3GAL4, MTO1, SNRPC, MMP12, ARHGEF11, DUOX1, PTP4A1, PCSK9, ING3, SH3GL3, CCDC69, IQCC, DLX2, IL15RA, RAB3IL1, CELA2A, EFNA2, PPIL6, TBC1D22A, BATF2, TST, ZSCAN10, TWF2, IRAG1, C1S, AP2B1, SIPA1L3, SLCO2A1, WDR11, IZUMO4, KNOP1, TCF12, ZFYVE26, MAT1A, BORCS6, TEKT4, VANGL1, C4orf17, CLHC1, KCNE2, MAP3K14, PPP2R3C, SPINT4, COG8, CHST5, TNFRSF1A, EPHB4, ZNF664, HLA-A, FABP5, ADPRS, MRPL28, TMBIM6, OR52N4, ITGB2, RNF166, GLDC, APPBP2, IFT80, CDC42SE1, RGS19, GBP2, PIP5K1C, PM20D1, LIPC, NR4A3, NGEF, UQCRFS1, HPX, SRRM2, SON, SDK2, FBXO48, CLCF1, UGT3A2, SAXO6, QDPR, TMEM245, ROR1, LDB1, PLD1, GRB2, BRD2, MGAT5, ELAPOR1, FGFBP3, HJV, VPS28, PGLYRP4, FAM161B, PDS5A, GNL3L, ICA1L, ATG4D, DQX1, PI15, DDIT3, DHRS7B, NOTCH3, ARHGAP45, MET, SLC38A10, CBX8, S1PR4, RTN4RL1, B4GALT3, RD3, DYRK3, ALKBH5, FNBP1L, AMZ2, ASGR2, SF1, SCIN, HAUS6, POLR3GL, CSF2RB, RBM39, GANC, TTI2, TRIO, NUDT21, XPO5, CYP17A1, CACNB1, CCNB1, EWSR1, ATP8A2, TMEM126B, SEMG1, TSLIG1, OVOL2, MPG, SMCR8, AAAS, CTU2, CHCHD6, BCO2, ABHD5, RANBP2, ANKRD49, TAF8, C10orf62, CPB2, WDSUB1, ZNF212, FBLIM1, PROC, NAGLU, TRIB1, NDUFS8, AIRIM, STK11, NCF4, CDK2AP2, SERPINB5, ADAMTS7, CASP4, CMTR1, CD300LB, FPGS, TPRN, RPRD2, TOMM20, GABARAP, SLC26A2, DNASE1L2, SYNDIG1L, COQ2, LRG1, LYN, ENKD1, GSTM2, SLC1A4, OPA3, TMOD3, NLRP5, GCNT4, AGTRAP, CAPN2, TGFB2, ADGRF4

Column: 12885_2022_9665_MOESM3_ESM.docx-0-Candidata_target_genes_of_CEBPB_1
Genes (189): GBP4, RAB42, ANAPC1, CHD2, SF3B2, KIF1B, UNC45A, TOMM20L, SOX6, RAPGEF6, B4GALT6, SNRPD2, ZHX1, GON4L, RTP2, ZNF213, SENP2, WDR18, POLR3H, AQP12A, GAPDH, PIP5KL1, CLCNKA, ST6GAL1, PRTN3, MAP3K3, INPP1, UBTD1, NUF2, RNF180, TMPO, TTC19, NHLH1, GPR137C, EPM2AIP1, NRG4, ATMIN, TGFBR1, RHBDL1, CCDC85B, GEMIN8, SMG8, STK25, MDP1, OR9A4, FNBP4, VPS35, CPEB4, MIGA2, CYP51A1, NPAS2, TMEM134, PI4KA, DZIP1, DUOXA1, VASH2, ACP2, BATF3, CAPRIN2, TEX14, PTPN13, GRIN3B, SLC20A1, AASS, CDC6, GLTP, ENKUR, IGF2BP2, FRG1, TTL, THRA, TRMT10A, CNIH4, PDXP, CD300LD, MRPL33, KRAS, PLPBP, MMP13, URAD, CELF5, DEGS1, PPIP5K2, PLD2, ANKRD52, FGL2, CCDC122, TAGLN, C4orf36, CSGALNACT1, NKAPD1, HAX1, FCGR1A, ITIH3, SALL1, ASH1L, CACYBP, COQ5, ABTB2, NCKAP1L, CHURC1, TPSB2, ZNF672, SLC26A6, JAGN1, MPHOSPH10, TRIB3, MYL6, ZC3H14, DRC10, SERPINB7, SKI, HLTF, C1orf115, RBM47, CLIC6, TBC1D23, RDH11, XRCC5, PPRC1, SPON1, EGR2, DHRS9, BECN1, IDS, ZSCAN30, PCYOX1, EIF3J, AP2M1, TCF25, ARHGEF2, CIMIP2B, CCNDBP1, LECT2, BRF2, SH3PXD2B, AHNAK, ADRB2, GABARAPL1, PCBD1, MS4A7, LYRM7, NOL4L, TMC8, SYNJ2BP, METRNL, SLFN12L, ALLC, PNKD, SLC38A2, SDR42E1, FBXL12, NAGS, TNFSF12, ATP5IF1, MGRN1, RPE, DRAM1, RPS14, OR10H3, TXLNA, QTRT1, MATN3, HMOX1, NME2, OXCT1, KCNK13, CDKN3, EXOC6, WEE1, PHB1, HGF, SCN3B, DNMT1, COL10A1, CUEDC2, CASP6, SRSF3, DMP1, IL17B, ADAMTSL5, MTRF1L, HS3ST2, FABP9, TMEM247, LMAN1L, CARMIL1, GTF2B, CYBC1

Column: 12885_2022_9665_MOESM3_ESM.docx-0-Candidata_target_genes_of_CEBPB_2
Genes (187): SLC29A3, OXNAD1, ASPG, PSAP, MMP19, PROX2, DOCK5, FIP1L1, SP140, ARHGEF28, SPRY4, INPP4B, MATN4, EPS8L1, FRMD8, THUMPD1, RNF20, TOMM6, LRRC61, SLAMF9, BTBD17, KLF6, B9D1, PEF1, TMEM25, SLC39A7, ORM1, IGFALS, TBC1D5, METTL13, PIGM, JMJD6, LMNB2, GAR1, HSD17B10, MYL6B, ST7, RAB43, IL17RE, ZUP1, LFNG, ANKRD6, UNC45B, CLMP, DIO3, AIM2, RHOA, NAP1L1, CSNK1D, CFAP96, ALOX12, SMAD3, MAML1, VPS37C, RBP7, EHD1, RAPSN, CIMIP4, ZHX2, PHF12, AP5S1, NUFIP2, GCC1, SMPDL3B, SNRPE, PPT1, SCO1, AURKB, POLRMT, CAPZA2, ZNF729, STK36, CCDC86, NCKIPSD, SEC14L5, C20orf173, CZIB, ANAPC11, CYTIP, CUL2, EXOSC4, CATSPER4, MIEN1, BBS5, MAP3K8, XRCC6, TXNRD3, FAM174A, GOSR1, QTRT2, FNIP2, GPR3, GRINA, CENPU, CLDN23, CHEK1, MIS12, HM13, FAM76A, UBXN1, EIF4A1, RPIA, ITIH4, AQP3, CPN2, DRG2, GTF2E2, ACTA2, BEST1, PPM1F, HCAR2, E4F1, DNAAF2, HHEX, CD302, UROS, RECQL5, MST1, NMNAT1, UTP4, OR2B6, GABPB2, TMPRSS7, MRPL35, TCN2, VASN, PDC, MPHOSPH9, TALDO1, CDCA2, ENO3, ZNF219, KCNK5, SHD, GFM1, HNRNPF, COQ8A, COQ9, SERPINC1, RUFY1, IFI30, RPS19BP1, NHLH2, ATOH7, GNA13, CCDC158, FADS1, CADM3, PISD, TMEM144, C12orf57, GRK2, HEATR9, TTC24, TTLL1, CNOT8, ZDHHC18, LYRM9, IRAK3, TRIM14, SENP3, DENND6B, ACAA1, SLC22A7, NRN1L, PLEK, TMCC1, TYW2, NPHS2, SAMD8, KXD1, CDNF, FCGR2B, SF3B4, SYNPO2, WFDC11, WDR19, DUSP1, SRSF5, TGFBR3, PTPN2, COL1A1, PCBP2, TNFSF13B, CCNF, MED20, PNMA3

Column: 12885_2022_9665_MOESM3_ESM.docx-0-Candidata_target_genes_of_CEBPB_3
Genes (192): SPAG4, RBPMS2, VSIG8, CIROZ, CFAP210, CISH, RPL10A, FBXL6, CWF19L2, TOR4A, DNAH1, MAN1B1, UNC5A, DOCK8, MYO1A, TLE5, NAXD, USF1, CATSPERG, FKBP15, PCDHGA5, SHISA5, IGFBP7, CDO1, IRF5, LAMP1, MIF4GD, REEP5, ZZEF1, EID2B, TRIM16, ABCA2, GTF2H4, MPO, MMUT, CCR3, LGR4, PELI1, SRSF9, SLC3A2, ANK1, ZNF746, MAP4K2, YBX2, GCC2, NEU2, CHIA, PRR11, MMP21, MTBP, ACAT2, GADD45A, BACE1, RASAL2, SYT11, SACK1F, DIRAS2, TMPRSS9, PDCD1LG2, SAMHD1, PITPNA, TMEM154, ASXL2, FOSL1, DUSP12, BTBD2, SLC23A1, TGIF1, CCDC88A, TTLL13, ARHGEF33, GP5, RUFY4, CPT1B, AQP8, ITM2B, SEC16A, MIS18BP1, DARS2, CEP128, PYM1, SLBP, STOX2, ACTL10, PNPLA8, STAMBPL1, FAIM2, POM121, GFPT1, ZNF226, SNX12, HMBS, LMO4, RAB4A, ESYT2, LYST, VEPH1, BCCIP, PHF14, KLHDC10, DERL2, ORM2, SLC71A1, MED30, ALOXE3, IFNA4, JMJD8, PLEKHF2, PTPRO, SCOC, NPL, IFT56, ATP11A, HNRNPH1, ELAVL3, C2CD4C, FSCN2, PRCP, SPMIP10, SMAD6, BGLAP, RPS24, HCFC1R1, AVPI1, NUP35, NIFK, OR2D2, ZKSCAN3, RHOBTB3, INPP5K, DSE, TARS1, SF3B5, CNP, APBA3, SLC30A2, SERPINI1, MRPL46, TBC1D8, DYNLT2B, PRR29, WDR24, NARS1, METTL18, GPR61, CALB2, HSD17B2, R3HCC1L, NT5C, RNF24, CATSPERH, COQ8B, OXR1, NOD1, LRRC8C, SPTBN1, ENPP4, TRMT44, UCK2, GART, CDCA5, PSMB6, C9, UBASH3B, ANLN, CORO1B, CD320, COL23A1, GNAI3, ZDHHC5, AIP, TNFSF15, FCRLA, TRA2A, PIGV, CLEC10A, SMYD3, CLN8, EXTL1, PRMT2IP, EBAG9, TMCC3, GRIP2, PPME1, NCOA6, CSNK1G1, THUMPD2, KCNN3, MBD2, IL1R1, SELENOP, PSME3IP1

Column: 12885_2022_9665_MOESM3_ESM.docx-0-Candidata_target_genes_of_CEBPB_4
Genes (191): RUNX1, CCDC97, AXDND1, ORMDL2, VTN, ENTPD6, ABCC3, SNX15, TP53, TMEM33, TMCO4, ZNHIT6, DNAH8, WIPF2, CLEC12A, FDXR, SECISBP2, COTL1, MRPL55, TRMU, HMG20B, TUBA1A, CIZ1, SEPTIN8, CALCA, ACBD4, EIF2AK2, H3C2, KCTD5, CSNK2A2, ATAD5, FLRT3, RAB7B, CD47, AFG2A, PIGW, BACE2, TTC33, GNAQ, NDRG3, AGBL3, IRGM, VIM, SFPQ, IGHMBP2, NARS2, SERTM1, TF, RASGRP2, F10, GFRA1, RELA, RHOH, HCRT, EEIG1, SCARB1, NEURL4, WDR31, SLC46A2, TRAPPC4, LILRB3, GADD45B, BCL2L1, JPH2, SLC31A1, TAFA3, GTF3C2, DGAT1, OCIAD1, ITPKB, BTN1A1, GPR84, ZZZ3, NT5C3A, PNPT1, ALPK3, CREB3L3, SHQ1, MAB21L4, CCDC180, ELMOD3, LYZ, SPTY2D1, CAVIN1, DAXX, IFRD2, UNC93B1, SLC10A1, HSD17B8, INSIG2, OR4M1, CARM1, PPP1R11, PSMD9, GRIPAP1, MPZL2, KLHDC9, APMAP, PRR13, RPL3, ATP13A2, AQP9, POMGNT2, MED7, GCHFR, CDH15, LARP1, MMP27, ZNF316, MTERF2, EBF3, MC1R, AK4, DLC1, PHF23, NPTN, RCC1, STRIP1, P2RX3, SCTR, MXD4, YTHDF1, USP2, MIP, TIGD4, PDE6H, ADCY9, CHPT1, DSN1, NCBP3, COXFA4L3, MKS1, ZER1, LRRK1, ANK2, ZMAT5, SLC25A11, CNPPD1, MAP4K5, PCDHGC4, TBP, TRIM39, GAS2L3, GPAA1, TARS2, CLP1, TSLIG3A, TGM1, CDPF1, ETF1, FBXO22, RPS6KB2, ARHGEF37, UGP2, PEDS1, CCT4, SRARP, CYSRT1, CBFA2T3, TNIP1, ACTR3, RAB17, SNAPC2, MYO1C, NOD2, METTL21C, FOXF1, CRIPTO, BHLHE23, SZT2, SSB, NINJ1, PER1, DPAGT1, TMX4, UBB, PRKAG1, HNRNPK, FXYD4, CXCL16, PLEKHG6, SMARCA5, ANO6, PITPNB, DUSP16, CEP170, MAN1C1, STAR, IL20RB, RNF26, COL27A1

Column: 12885_2022_9665_MOESM3_ESM.docx-0-Candidata_target_genes_of_CEBPB_5
Genes (188): GCKR, SLC25A24, NASP, TMEM52B, MRPS10, VWA3A, TRIM46, NUAK1, KDM1B, ZFP1, DPEP2, PCID2, PEX2, VMP1, CKAP2L, SMARCAD1, RUVBL2, OGFOD2, MAP7D3, COL7A1, CARNS1, ETV6, TP53BP2, BTN2A2, ENTPD7, CDH16, FAM174C, PPP1R13B, GRN, F2, MXI1, MRC1, XBP1, RNF40, ABCC5, TAF15, SSH2, HMGB1, TNFAIP3, STAT4, CNOT9, BAD, RAVER1, TEX44, MYO1E, ITPRIP, SRF, GUCY2C, CCDC22, POLD4, FYB1, RAB1A, CEMIP2, AMBP, C1QTNF1, TRPV2, APOB, TUBA1B, CEBPB, PRKD3, PTCD1, LARP4B, ELP4, NF1, CES1, FANCA, CXCR1, CAMTA2, ZAP70, SPATA7, UNK, ACHE, SGSH, RAB8B, FAM120A, TFE3, IFT172, TNIP2, FEN1, GGA1, DSPP, GNAT2, CBR1, SLC4A9, PLEKHH1, CTDNEP1, NECTIN4, DGKZ, DLD, SERPINA12, RHOT1, SET, COX14, ECEL1, CREB5, MANBAL, DBNL, ADH4, FYRD1, NPY, SDC1, SNX20, CCT7, USP21, MTHFD1L, MCAM, FBXO24, IGSF9, PPA1, LILRB4, FOXJ1, OR51B2, AOPEP, SLC34A2, CNPY2, CHRM3, SELL, TTC36, HNRNPUL2, SIGLEC1, ARID3A, CD79B, NOL7, LTA4H, DNAJC28, OS9, ATP13A3, MED8, RPL3L, DUSP18, ZNRF2, BHLHE41, WDR41, PRR15L, KLHL12, TATDN2, TREH, SLC12A6, HSPB8, NDRG4, TIMM22, TMCO6, AGBL5, GPBAR1, GPRC5C, CLEC12B, NISCH, RELL1, PDHX, BCL2L10, PIGX, ANP32E, ACY1, ATCAY, INSRR, IL27RA, AZGP1, HDHD3, ATOSB, MEX3B, TGM5, AKNA, LZIC, AREL1, CCL1, UGT1A1, ISG20, H3C8, SNAPC5, RCC2, GAS7, ANKRD34C, KANK3, INSYN1, ZMYND8, UBE2N, PITPNM1, ZNF384, CLPS, STX11, P2RY14, MLEC, PHGDH, MMP28, EIF2AK3, GADD45G, TDRD7, FLYWCH1

Column: 12885_2022_9665_MOESM3_ESM.docx-0-Candidata_target_genes_of_CEBPB_6
Genes (182): MTMR11, TRIM56, ATP2B1, RAB20, MMP8, SLC6A18, POLDIP3, GGA3, SLC33A2, ISLR2, RABIF, TRIR, LIME1, OR51E1, NUDC, MLLT1, TUBA1C, DUSP28, BCL2L13, CANT1, HES5, LARS1, ZFP14, TP53INP2, UGT1A10, ZNF420, LTBP4, TMEM216, TAF1B, DPP3, VWF, PIWIL4, SERPINA3, LZTFL1, DTL, MYO1G, HAAO, MAP10, PIK3C2A, GPC3, WDR70, ARF5, KLHL23, ATF3, HTRA2, NDST1, TATDN3, PXYLP1, ACKR1, ITPRIPL1, HMGB2, CHRNA9, NQO2, CTNNBIP1, KAT7, DNAJC5, RCHY1, RPN1, NIBAN2, NAT10, C3, CARS1, CCDC28B, FMNL1, ECSCR, SLC35A4, MRGPRX2, F7, STXBP6, LONRF3, TTC39A, RXRB, FAM3B, AKR1D1, FANCL, PPAN, ZP3, PHKG1, CBX1, RRP1, BIN1, GATA5, IFT38, MED9, GCNT1, TSPO, HOOK2, SLC25A25, USP27X, SNX22, PCK1, AGER, IKZF1, SETD5, SPATC1, MCIDAS, C16orf86, PEX3, TREM2, AZIN1, RET, CD9, GNB3, APOBEC1, MRPS11, C9orf85, RBKS, SEMA3B, EVA1B, TDRD9, STAT6, CDH23, GPSM1, AMD1, PDIA4, SLC16A10, CREG2, SRFBP1, PTGES, SIL1, DHPS, THBD, PRR23A, OGG1, BAHD1, FOXL2, FYCO1, TMEM53, COX15, RIOK2, C1QTNF4, MXRA7, SSH3, TNNC1, GSDMA, IFT20, TFEB, NFAT5, CD28, BUD31, CNPY3, ZNF174, IL3, ARMC1, GALNT10, PPP1R14B, OSBPL8, SMARCC2, ANXA3, EMC10, EIF2AK4, CKS2, CXCR5, CEBPE, ZBTB1, TBX21, ADIPOQ, INTS4, FFAR4, CLEC4D, KDM6B, RNFT2, COMMD4, TMED7, TNFAIP6, ANKRD40, MAPRE3, CCL2, SGTB, ABCF2, NOS2, TIMM8B, P4HA1, UBE2V1, PLEKHM1, NKD2, SDCBP, ENY2, FBXO34, PRKX, DCAF15, CFAP57

Column: 12885_2022_9665_MOESM3_ESM.docx-0-Candidata_target_genes_of_CEBPB_7
Genes (186): TRIM75, C17orf107, AMER2, NR1H3, SLC25A26, TECPR1, GPM6B, MRPL11, OSCAR, WBP1L, FBXO41, TMEM72, PRR3, TNRC6B, MEIS1, ZBTB25, ATF4, FAS, GINS1, CACNA1S, KAT8, CEP15, MDFIC, H4C14, MAP1B, RAB29, PDLIM4, GNG3, PPP1R14D, AGPAT1, S100A4, IFT27, TTC39C, XKR7, DNAI7, CARMIL2, DCLRE1C, CPLANE2, ADAM28, HP, TFEC, TAF1D, USP48, ARMC8, PFDN5, FGD4, ADIPOR1, RAC1, LOXL3, LCP1, ANKRD42, SMARCD1, FOXO1, SEMA3F, CD300A, PHLDA1, TMEM121B, IL36RN, CCL4, SRPK1, SDHAF3, DLGAP2, EIF2S2, ZNF616, CNR2, CLASP1, TNFAIP8, DNAJC7, MAEA, CANX, SPDL1, CXCR6, FZD7, RPP14, OR51S1, VOPP1, TLR1, FMNL2, CBX4, ZNF18, ROCK2, DVL2, CFL1, EDEM2, ATP6V1C1, TBXAS1, ITSN1, TMEM109, PLEKHO1, DPP8, IL10, BLOC1S4, TUBD1, NAA25, CDH3, UQCC1, PPARGC1B, SLC61A1, SLC35G2, RFX2, CHST12, NFE2, TREX2, ARHGAP26, LUC7L, PYGB, LIN28A, HMGCS2, F9, CCDC47, MYB, SCGB1A1, STBD1, MARVELD1, NLRP12, MTMR4, PTGIS, NUDT13, ZFPM1, GPT, RETREG3, NOSTRIN, POLE, UGT1A9, IP6K3, KLRB1, RCN1, ZRANB3, SH2D2A, SDHAF2, BAIAP2, BCL6, PIK3R5, MNAT1, DTNBP1, HES7, KDR, ABHD15, NDUFA11, C19orf44, EMC7, COMMD5, ANXA6, SERPINA9, SUV39H1, EPAS1, C1R, GCNT2, TBC1D10C, ALDH3B1, HABP4, TSPOAP1, OLR1, CYRIB, THBS1, EVI2A, TPD52L3, SLC16A7, PRMT3, CTRL, PLA2G2E, COX6A1, SOAT1, TMEM229B, SSMEM1, CLUH, GBA1, PCSK1, GALNT14, PABPC1L, GSN, MLLT11, APOF, CRYGD, UBE4B, KMT5A, SIN3B, SLC6A4, RBM12B, WDR90, MRPS18A, DHRS13, ITGA7, HVCN1, CDC25A, CLEC4E

Column: 12885_2022_9665_MOESM3_ESM.docx-0-Candidata_target_genes_of_CEBPB_8
Genes (186): PRSS23, FGF21, PPIA, MYCBPAP, SH3BP5L, CTSK, POLR1A, CLEC5A, NLRP3, IL10RA, ABHD3, FABP12, NOTCH1, SLC1A2, CBX5, EFEMP2, DPYS, GPN2, C4B, MRPL21, HPGD, MAGEH1, NDUFAF7, KHK, NUDT15, CYB561A3, ZNF205, CDC25B, SEMA3G, MCEMP1, PLA2G3, CS, SRPRB, HMGN5, GJA10, PTMS, UBL3, SERPINB2, PGK1, SYNC, DLGAP4, LY6E, S100PBP, CMAS, ZBTB48, HARS1, LIN54, FASLG, KCNAB3, SLC25A45, GAA, MDK, SOAT2, DHRS2, MTMR6, CASP1, MNT, HEXIM2, SPIC, SETDB1, NHERF1, FN3K, RAB37, B3GNT3, TMEM231, TMEM115, CD300C, ING1, CCL7, ATP6V1F, ASAP1, SST, AGPAT5, CGREF1, BACC1, MLXIP, COX7A2, MARVELD3, PAPLN, TULP4, CDK17, ATG16L1, PHOSPHO1, PCSK7, ALDH6A1, GNL2, COPS4, RPRD1B, IFT57, FOXO3, ITGA8, DNAAF10, GRAMD2A, RTN4, FBXO47, THEM4, BAIAP2L1, PYGO1, DTX4, BMF, IYD, BCL6B, TSPYL2, PPP1R15B, TTC9C, ZNF627, C10orf53, TRIM8, IARS1, CACNA2D3, MERTK, PLXNA1, KNG1, TAF5L, CNTROB, NFKBIL1, PDRG1, LPXN, ROMO1, PIM3, CELA1, CLCA4, EVI5L, ADAMTS6, EIF3B, ADORA2B, KLHL27, ANXA9, CHST3, GSTK1, SIPA1, GCNT3, TMIGD1, SLC35G6, FAM149B1, UQCR10, TNXB, ACOT4, RBM34, ANKRD45, VAMP5, AMT, VPS11, SCIMP, SDHD, FAM53A, APP, GBGT1, C1RL, DCUN1D3, TEKT3, TLX2, RND1, OR52A5, LCP2, TNFRSF11A, STEAP4, WDPCP, TRIAP1, NR3C1, DNAL1, XPA, CAPN11, ARHGAP27, TPPP, MAP3K11, RAD51D, UGT2B10, PRND, NAE1, NBEAL2, OSM, KGD4, EPHB3, RCN2, TFRC, DYNLRB1, RGS1, HJURP, GAN, CCDC51, SLC49A3, TBC1D14, OOEP, ZFR2, SMARCD2

Column: 12885_2022_Article_9665.nxml--Variable
Caption: suitable for constructing the risk prognosis model and were used in subsequent studies (Fig. **3**)  Five m6A-related mRNAs used to construct the risk prognosis modelSDC1CEBPBSTXBP2VPS25AIP
Genes (5): CEBPB, VPS25, STXBP2, AIP, SDC1
